Paper: PMC8667033
Gene lists read by software from the paper's tables and supplementary files (Rummagene). Names were converted to human gene symbols, whatever the organism studied; row order is not kept.

Column: Table_2.DOCX-0-Gene_Symbol
Caption: Click here for additional data file
Genes (6): CD34 ORM1 ORM2 PODXL PODXL2 SDC4

Column: Table_1.DOCX-0-Gene_Symbol
Caption: Click here for additional data file
Genes (12): BGN DCN ESM1 HSPG2 LUM SDC1 SDC2 SDC3 SDC4 SRGN TGFBR3 VCAN
